Paper: PMC5605755
Gene lists read by software from the paper's tables and supplementary files (Rummagene). Names were converted to human gene symbols, whatever the organism studied; row order is not kept.

Column: fimmu-08-01127.nxml--Gene_symbol
Caption: Next, we tested for transcription factor enrichment among the 4**1**  Gene promoters in LCL disease signature are enriched for nuclear factor erythroid 2-related factor 2 transcription factor binding sitesTXNRD1TFAP4SQSTM1RB1CC1CDH23SLC16A6KBTBD8FBXO30ATP1B1PRDM1MAST2CLCSYTL1SFXN5TMEM57
Genes (15): ATP1B1, PRDM1, SLC16A6, TFAP4, SFXN5, MAST2, FBXO30, TXNRD1, SQSTM1, SYTL1, RB1CC1, MACO1, CDH23, KBTBD8, CLC
